Paper: PMC7548450
Gene lists read by software from the paper's tables and supplementary files (Rummagene). Names were converted to human gene symbols, whatever the organism studied; row order is not kept.

Column: main.nxml--Gene_symbol
Caption: (Fig. 2A and B). The GO terms of these 13 proteins are shown in **Table 2**  The GO enrichment results of the proteins in cluster 1–5DCNCD48RBP1IFI35GGT5RUSF1KIAA1217HTATIP2CHDHPHYHD1CST3CFHR1KRT7
Genes (13): CD48, CFHR1, CHDH, CST3, DCN, GGT5, HTATIP2, IFI35, KIAA1217, KRT7, PHYHD1, RBP1, RUSF1

Column: mmc2.xlsx-Sheet1-T_Gene_names
Caption: change-based screening revealed a total of 251 dysregulated proteins among the three sample groups (**Table S1**)  Table S1The 251 dysregulated proteins among the three sample groups
Genes (250): ABAT, ABCB1, ABHD14B, ACLY, ACOT1, ACOX2, ACSM3, ACSS3, ACY3, ADD1, ADD3, ADH1B, ADPGK, AK3, ALDH1B1, ALDH6A1, ALDOA, ALDOB, ALDOC, AMDHD1, AMPD2, ANPEP, ANXA2, ANXA4, AOC3, AOX1, APOA4, APOBEC3G, ARL1, ASAP2, ASPA, ASPDH, ASS1, ATP6V0A4, ATP6V1B1, ATP6V1H, AUH, BPNT2, CA4, CANX, CD48, CD70, CD74, CFHR1, CHD4, CHDH, CLIC1, CLIC4, CNTN1, COX6C, CRYAA, CRYM, CSDE1, CSRP1, CST3, CTSH, CYB5R3, DAGLB, DAO, DCN, DCTPP1, DDC, DDO, DDX42, DHRS4, DLGAP4, DSP, ECHDC2, EGFR, EHD3, EMC8, ENPP3, ERGIC1, ERLIN1, F9, FABP5, FAM107B, FBP1, FCGR2A, FGF1, FHL3, FMO1, FMO3, FMO4, FTCD, FTO, GATD3, GBE1, GBP1, GFPT1, GGT5, GK, GNL1, GOLGA2, GOLM1, GPD1L, GRHPR, GSTM3, GSTZ1, HAO2, HCK, HLA-F, HM13, HNRNPF, HOGA1, HPCA, HSD11B2, HTATIP2, ICAM1, IFI35, IGFBP3, IKBIP, IQGAP2, ITGA5, ITPR3, JUP, KIAA1217, KRT7, LAMA2, LDHD, LGALS1, LMAN2, LYZ, MECP2, METTL26, MGAM, MMP7, MPST, MRI1, MSRA, MTHFD1, MVP, MYO1B, NCEH1, NDRG1, NMD3, NOL3, NPC2, NPEPL1, NPHS2, NTN4, NTPCR, P4HA1, P4HA2, P4HB, PA2G4, PAH, PAICS, PBXIP1, PCK1, PCK2, PCYT2, PDCD5, PDIA4, PDIA6, PDLIM2, PFKP, PHYHD1, PLCD1, PLXNB1, POM121, PON2, PPFIBP1, PRODH2, PRRC1, PSAP, PSAT1, PSMB8, PURB, PVALB, PYCARD, RAB11A, RAB32, RAP2B, RBP1, RDH11, REEP6, RELA, REN, RNASE2, RNASE6, RNMT, RPL12, RPL14, RPL18, RPL26, RPL27A, RPL3, RPL30, RPL32, RPL8, RPL9, RPS12, RPS17, RPS4X, RSL1D1, RUSF1, SARDH, SCARB1, SDC4, SEC14L2, SEC61B, SEC62, SERBP1, SERPINA5, SERPINA6, SH3GL2, SHMT2, SLC13A3, SLC16A3, SLC22A12, SLC22A6, SLC22A8, SLC23A1, SLC30A7, SLC36A2, SLC47A1, SLC5A12, SLC5A2, SLC75A1, SND1, SOD2, SPG21, SSBP1, SSR1, STIP1, STK3, STK39, SUGCT, SYNGR2, TAPBP, TBC1D4, TBXAS1, TCIRG1, TGFBR3, TGM2, TJP1, TKFC, TNS2, TNS3, TOM1L2, TSR1, TYMP, UBE2M, UCHL3, UGT2B7, VLDLR, VMA21, XPOT, YARS2
